Paper: PMC9270349
Source: Rummagene, which extracts columns of genes from supplementary tables. Genes are given as human symbols even where the study used another organism, and not in the table's order.

Column: 41598_2022_Article_15859.nxml--Upregulated_candidate_genes
Caption: in Fig. 5a,b. Using a comprehensive score greater than 0.4, we obtained 55 and 1**2**  The top 10 hub genes in the PPI networksNameINSRPPARAHNRNPDLTYRATRXSYNCRIPPLRG1HNRNPH2DCTN2PCBD1
Genes (10): CALM1, DNAJC10, EFR3B, GSR, JAK3, PLEC, RHOA, RPL13, SCN2A, SLC1A2

Column: 41598_2022_Article_15859.nxml--Unnamed_2
Caption: in Fig. 5a,b. Using a comprehensive score greater than 0.4, we obtained 55 and 1**2**  The top 10 hub genes in the PPI networksNameINSRPPARAHNRNPDLTYRATRXSYNCRIPPLRG1HNRNPH2DCTN2PCBD1
Genes (10): ATRX, DCTN2, HNRNPDL, HNRNPH2, INSR, PCBD1, PLRG1, PPARA, SYNCRIP, TYR
